Gene lists read by software from the paper's tables and supplementary files (Rummagene). Names were converted to human gene symbols, whatever the organism studied; row order is not kept.

Genes (10): ABCA3 CFTR ABCC2 ABCB4 ABCG2 ABCB1 ABCA1 ABCB11 ABCC8 ABCC6
Column: PRP2-5-e00325-s004.docx-0-ABC_protein
Caption: as the E‐helix in ABCG5/G8. SNPs are also summarized in tabular form in Table **S1**  Table S1. SNPs in ICLs and NBDs of human ABC proteins  Click here for additional data file

Paper: PMC5464349
